Gene lists read by software from the paper's tables and supplementary files (Rummagene). Names were converted to human gene symbols, whatever the organism studied; row order is not kept.

Genes (223): PPP1R1A, PFKFB4, ACP2, CTDSPL2, SGPP1, PTPN20, MTMR4, PPP2CB, PTPN4, PFKFB1, MTMR8, INPP5D, DUSP11, PPP1CA, RPAP2, CTDSP1, INPP5A, CDC14B, PLPPR5, PTPN2, DUSP1, MINPP1, SSU72, LPIN1, LHPP, SYNJ1, PPM1F, PTPN1, ENOPH1, DUSP10, MTMR2, UBLCP1, TPTE2, PGAM5, PPP1R14B, NT5DC3, PPP4C, PPM1H, DUSP4, PTPRB, RNGTT, MTMR14, DUSP28, PPM1M, PPP1R16B, PPP1R3F, DUSP6, CTDSPL, ACP1, DUSP7, DUSP8, PPP1R11, INPP5E, PPP1R14A, PTPRN2, PTPRM, EYA2, BPNT1, PPM1A, DUSP5, PPP1R3E, DUSP26, DUSP14, PUDP, CTDSP2, PTPN12, MTMR9, MTMR12, PTPN21, PGAM2, PTPRF, PTPN18, PPM1K, INPP1, NT5C, NT5C2, PLPP2, DUSP15, CTDP1, MTMR6, PSPH, PNKP, PTPRT, INPP4B, PPP1R2, PLPP4, EPHX2, PLPP1, PPP1R7, CDC25B, STYXL1, INPP4A, ACP7, SSH3, PPP1R18, PTEN, PPM1B, PPP1R15B, FAN1, SBF2, PPP1R3C, NT5M, OCRL, SGPP2, PTPRK, DUSP3, NT5E, PTPN13, PTPRU, UBASH3B, PTPRJ, DUSP12, SSH1, DNAJC6, PTPN5, BPGM, PTPRC, PLPP3, PLPPR4, PPM1L, PMM1, EPM2A, PPP1CC, INPPL1, PLPPR2, PTPRZ1, TNS2, PPP3CB, PFKFB2, NANP, PLPP5, PPP1R21, INPP5B, EYA3, PPP1R13B, PTPRG, PPP1R8, PTPRN, INPP5F, PHLPP1, TIGAR, PPM1E, PPTC7, PPP1R12A, DUSP18, PLPP7, ALPL, PPP3CA, PTPRO, SBF1, MTMR10, EYA4, PFKFB3, PGAM1, PTPN9, ACP6, PGP, MTM1, PPM1G, PPP6C, SYNJ2, PTPN11, LPIN3, NT5DC2, TNS1, PPP1CB, PTPDC1, DUSP23, MTMR3, ILKAP, INPP5K, PTPRD, STYX, PHPT1, CDC14A, PPP1R1B, SSH2, PPP1R1C, PTP4A2, PPP1R3D, PPP1R3B, DUSP22, PPP1R10, MTMR7, PTP4A3, PPM1D, PPP1R14C, PPP1R9A, NT5C3B, PPP5C, PHLPP2, PPP1R9B, LPIN2, PTPN22, PDP1, PDP2, PPP1R12C, PTPN6, PTP4A1, EYA1, FIG4, PTPRE, SACM1L, DUSP16, PPP1R12B, PTPRA, PTPN14, PTPRS, PTPRR, NT5DC1, PPP1R13L, PPEF1, PPP1R15A, PXYLP1, IMPA1, PTPRH, PPP1R16A, PTPN23, DUSP19, NT5C3A, G6PC3, MTMR1, PPP3CC
Column: ao6c07768_si_002.xlsx-S1A_GSE184950_phosphatome_pseud-Table_S1A_GSE184950_phosphatome_pseudobulk_differential-expression_results; ao6c07768_si_002.xlsx-S1B_correlation_matrix_k10-Table_S1B_Phosphatome_co-expression_correlation_matrix_k_10; ao6c07768_si_002.xlsx-S1C_module_assignments_k10-Table_S1C_Phosphatome_module_assignments_k_10; ao6c07768_si_002.xlsx-S1F_module_assignments_k8_k12-Table_S1F_Module_assignments_across_k_8_12; ao6c07768_si_002.xlsx-S2B_network_node-Table_S2B_Gene-level_differential-rewiring_metrics; and 1 more

Genes (222): SSH2, PPP3CC, SSU72, PTPDC1, PPP1R13B, PTP4A2, CTDSP2, INPP5K, PPP1R7, PTPRT, PSPH, CTDSPL, PTPN22, PPP1R15B, TIGAR, MTMR14, BPGM, PGAM5, PPP1R15A, PPP1R8, INPP5E, PTPN6, FIG4, PPM1K, FAN1, NT5DC3, PPM1E, PPP1CA, PTPRU, MTMR2, PPP3CB, DUSP4, PUDP, PTPN14, PHPT1, NT5C3B, PLPP1, CDC25B, MTMR3, PLPP2, PPP1R1C, PPP1CC, PHLPP2, PFKFB4, PPP1R10, PLPPR4, DUSP11, PTPRR, NT5M, PPP1R1B, PPP5C, MTMR8, PPM1H, PPP1R14C, OCRL, PTPN23, PFKFB3, PPM1M, DNAJC6, PFKFB1, DUSP6, PTPRM, PPP1R16A, MTMR1, PPP1R3F, PPP1R21, DUSP8, PDP2, NT5E, PTPN12, RPAP2, PTPN21, PTPRA, SYNJ1, MTMR6, MTMR9, CDC14A, PGAM2, PDP1, PTPRF, PPP4C, PTPRE, PTPN13, MTM1, INPP5A, PXYLP1, DUSP1, INPP5F, PTPRN2, EYA2, PPP1R11, PTPRB, PTPRZ1, PTPN4, SYNJ2, EPM2A, PPP1R3D, PPTC7, PTPRO, IMPA1, PPM1A, PPP3CA, MTMR12, STYXL1, NT5DC1, PPP6C, PTPRC, INPPL1, MTMR7, SBF1, ACP2, CDC14B, PTPRD, INPP1, PFKFB2, PPM1F, G6PC3, PLPP5, PTPRG, PPP2CB, DUSP19, RNGTT, BPNT1, DUSP10, PPP1R2, PPP1R3C, MINPP1, DUSP22, PGAM1, SGPP2, CTDSPL2, LPIN3, SBF2, PTPRH, PLPP3, UBASH3B, PPM1D, PGP, PTPN5, NT5C2, PPP1R3B, DUSP12, EYA4, CTDP1, INPP5B, PTPN1, PLPPR5, DUSP3, SGPP1, PPP1R18, EYA3, PTPN20, PTP4A3, PPP1R12C, TNS2, DUSP14, INPP5D, PTPRK, MTMR10, PPP1R13L, PPP1R12A, LPIN1, ENOPH1, PPP1R9B, NT5DC2, ACP1, TPTE2, EPHX2, SACM1L, PPP1R9A, PPP1R16B, DUSP5, SSH1, PTPRN, INPP4A, PMM1, PPP1R3E, PPM1G, ACP6, PTPRJ, PPP1R12B, PTPN2, PPP1CB, STYX, TNS1, EYA1, PPP1R14A, INPP4B, PLPPR2, PTPN11, PTPN18, DUSP28, DUSP7, PPEF1, NT5C3A, LPIN2, DUSP16, PTPN9, DUSP23, PLPP4, NANP, PLPP7, DUSP18, ACP7, PPM1L, PTPRS, CTDSP1, DUSP15, ALPL, PHLPP1, PPM1B, PTEN, PTP4A1, NT5C, SSH3, PPP1R1A, PPP1R14B, LHPP, ILKAP, MTMR4, DUSP26, PNKP
Column: ao6c07768_si_002.xlsx-S2A_all_edges_with_Fisher-Table_S2A_Differential_co-expression_edges_with_Fisher_z_statistics

Genes (222): DUSP11, MTMR2, PTPDC1, UBASH3B, DUSP15, CTDSPL2, PPP1R13L, PTPRU, PPM1L, PPP1R9B, BPNT1, INPP5E, RPAP2, PPP1R7, DUSP16, DUSP3, MTM1, PLPPR2, CDC25B, INPP5B, PFKFB3, PNKP, INPP1, PLPP2, PPP1R1C, EYA2, CTDSPL, NT5DC1, MTMR6, PLPPR5, PFKFB1, PTPN13, PXYLP1, PTPN9, SYNJ2, MTMR10, PPP1R14C, PTPN20, DUSP18, BPGM, DUSP5, INPP5D, DUSP28, INPPL1, DUSP23, PPP1R8, PTPN23, PTPRR, PLPPR4, PTPRB, PDP2, DUSP22, SSH2, MTMR3, NT5M, MTMR1, PPM1G, ILKAP, PGP, PTPN22, PTPN14, PPP1R16A, RNGTT, ENOPH1, PTPRE, PPP1R3B, PTP4A1, DUSP4, PPP1R13B, PHPT1, CDC14B, PPP1CA, PLPP5, PPP1R1B, PTPN12, OCRL, PPEF1, SGPP2, PPP1R3C, MTMR4, DUSP12, MINPP1, INPP4B, PPP1R15B, PTPRZ1, LHPP, PGAM5, CTDSP2, DNAJC6, CTDP1, INPP4A, PTPRF, PHLPP1, PTP4A3, INPP5A, TPTE2, DUSP19, PGAM2, CTDSP1, DUSP14, LPIN3, PHLPP2, DUSP6, PPP1R9A, PPP3CC, PTPRD, TIGAR, PTPRM, DUSP7, PPM1M, PLPP4, SSU72, LPIN2, DUSP8, PPP1R16B, PDP1, STYXL1, PPP3CB, SACM1L, PTPRN, PLPP3, PPM1H, PPP1R12C, PGAM1, PPP1R2, MTMR12, SGPP1, CDC14A, PTP4A2, FIG4, NT5DC3, PPP1R11, ALPL, PTPN11, PPP2CB, ACP2, NT5C3B, NT5C, DUSP10, PPP1R15A, NT5DC2, FAN1, DUSP26, SSH1, TNS1, PPP1R14A, PPP3CA, PPP5C, PPM1A, PPP1R10, PTPRJ, SSH3, ACP7, PPP1R12A, G6PC3, PSPH, PTEN, PPM1B, PTPRH, PTPRT, PPM1F, PPP4C, PPP1R3F, NANP, TNS2, PPP1R12B, PTPN5, PPP1R21, PPP1CB, SBF1, PPP1R14B, PPM1K, MTMR8, PMM1, PTPRA, SBF2, LPIN1, UBLCP1, PUDP, PTPRG, PTPRK, PPP1R1A, PLPP7, PTPN6, PPP1CC, EYA4, PTPRC, STYX, PPP1R3D, PTPN4, EYA1, EPM2A, NT5C2, PPM1D, PPP1R3E, INPP5F, PPP1R18, DUSP1, PFKFB4, PTPN21, ACP6, PPP6C, EPHX2, IMPA1, NT5C3A, PTPRO, PTPRS, MTMR7, INPP5K, PPTC7, PLPP1, PTPN18, NT5E, PFKFB2, PTPN1, EYA3, MTMR9, PTPRN2, MTMR14, SYNJ1, PTPN2, PPM1E
Column: ao6c07768_si_002.xlsx-S2A_all_edges_with_Fisher-Unnamed_1

Genes (10): STYXL1, ILKAP, PTPN14, PSPH, PTP4A2, MINPP1, PTPN20, PFKFB2, PTPRF, PPP1R7
Column: ao6c07768_si_002.xlsx-S2D_top10_hub_genes-Table_S2D_Expression_summaries_for_the_top_10_phosphatome_hubs

Paper: PMC13688533
